Gene lists read by software from the paper's tables and supplementary files (Rummagene). Names were converted to human gene symbols, whatever the organism studied; row order is not kept.

Genes (41): CALD1, MAP1S, MYH6, FSCN1, ACTN1, ALDOA, ANG, PLEC, CYFIP1, PFN1, FLNB, TLN1, TPM3, EGFR, CAPZB, VCL, ITGB1, DAG1, CAPZA1, MSN, MYH7, TPM1, NEBL, MYH9, EPS8L2, ACTN4, MYL3, UTRN, CNN3, FLNA, FLNC, COTL1, MYH11, GSN, TPM2, MYO1B, PIP, SPTBN1, EMD, MYH10, MYH14
Column: CM-82-98-s002.xlsx-Phaco_cassette_ARC-DC-actin_binding; CM-82-98-s002.xlsx-Phaco_cassette_ARC-PVC-actin_binding

Genes (18): FLNC, MAPK1, MYH6, CTTN, FLNB, S100A9, MSN, RALB, FLT1, MYH9, MYH10, SIPA1L1, FLNA, MAPK3, RALA, MYH11, MYH14, MYH7
Column: CM-82-98-s002.xlsx-Phaco_cassette_ARC-DC-actin_cytoskeleton_reorganization

Genes (7): CAPZA1, CAPG, SPTBN1, CAPZB, CAPZA2, GSN, MSN
Column: CM-82-98-s002.xlsx-Phaco_cassette_ARC-DC-actin_filament_capping

Genes (30): ARPC1B, SORBS3, HSP90B1, ANG, SAG, ACTN1, ACTR3, CTTN, MSN, NEBL, RHOG, MYLK, FLNA, ARPC2, CDC42, ACTN4, DPYSL2, RAC2, FLNB, ACTR2, SORBS2, ALDOA, CFL1, GSN, CTNNA1, DSTN, FSCN1, FLNC, MYO1B, FAT1
Column: CM-82-98-s002.xlsx-Phaco_cassette_ARC-DC-actin_filament_organization

Genes (25): KRT85, MYL6, MYL3, MYH10, ACTN1, MYH7, MYO5B, TPM2, MYO1B, KRT6C, KRT6A, KRT79, MYH6, KRT78, NEBL, VIM, KRT5, MYH9, TPM3, MYH11, ACTN4, DES, MYH14, TPM1, KRT6B
Column: CM-82-98-s002.xlsx-Phaco_cassette_ARC-DC-actin_filament-based_movement

Genes (23): DES, KRT6A, KRT6B, KRT5, TPM2, MYH14, NEBL, ACTN4, MYL3, MYH11, TPM3, KRT79, ACTN1, MYH10, MYH7, KRT78, KRT85, KRT6C, TPM1, MYH9, MYH6, VIM, MYL6
Column: CM-82-98-s002.xlsx-Phaco_cassette_ARC-DC-actin-mediated_cell_contraction

Genes (45): KRT33B, KRT1, KRT5, KRT2, KRT6A, MYH14, MYH11, OBSL1, FLT1, KRT78, MAPK3, KRT19, KRT16, KRT17, MAPK1, KRT85, KRT15, KRT79, KRT6C, CNN1, VIM, KRT9, KRT4, KRT80, MYH6, KRT6B, CNN3, KRT31, TPM2, CFL1, TPM3, DES, KRT77, MYH10, KRT72, KRT10, KRT14, ITGB1, KRT18, KRT13, MYH7, TPM1, MYH9, DSTN, MYLK4
Column: CM-82-98-s002.xlsx-Phaco_cassette_ARC-DC-actomyosin_structure_organization

Genes (12): CALR, EHD1, RHOG, ARF6, RAB1A, RAC2, EPB41L2, EPB41L3, RAB10, TLN1, CDC42, EHD4
Column: CM-82-98-s002.xlsx-Phaco_cassette_ARC-DC-cortical_actin_cytoskeleton_organization

Genes (75): MYH10, KIF5B, RAP1B, KRAS, RAB6A, RAB35, YWHAZ, MAPK3, MYH9, CDH1, RAB24, PPP1CB, FLNA, MYL9, CDC42, RALA, HACD3, ARL8A, RAB12, RAB10, ARF4, ARL8B, CFL1, SRPRB, ACTR2, ARL1, YWHAG, CELSR1, MYH7, RHOT1, RPS27, RAN, DNAJA3, ACTR3, H3-7, GNB1, KTN1, EPS8L2, CTNNB1, RAB2A, RAB5C, MYH11, FLT1, ARPC2, RHOG, GNA11, DSTN, FLNC, RAC2, GNA13, COL1A2, FGF2, RAB14, CYFIP1, ARHGEF3, RAP1A, RAB7A, RAB11B, RAB21, MYH14, JUP, FLNB, MYL6, IQGAP1, MAPK1, CTTN, ITGB1, SFN, RALB, CTNNA1, ARF6, MYLK, RAB18, RAB1A, MYH6
Column: CM-82-98-s002.xlsx-Phaco_cassette_ARC-DC-small_GTPase_mediated_signal_transduction; CM-82-98-s002.xlsx-Phaco_cassette_ARC-PVC-small_GTPase_mediated_signal_transduction

Genes (94): KRT5, ARPC2, DPYSL2, KRT1, KRT18, MYH9, CTNNA1, PFN1, FLT1, MYH6, KRAS, SAG, SORBS2, MSN, SORBS3, MYLK4, OBSL1, KRT72, TLN1, KRT19, MYH11, CAPZB, DES, RAB1A, EPB41L2, ITGB1, EPB41L3, KRT33B, PDGFB, S100A9, DSTN, ACTR2, CFL1, MYH14, AQP1, KRT9, ARF6, EHD1, ACTR3, KRT80, NEBL, FLNB, KRT16, MYH10, FAT1, FLNA, KRT77, KRT14, MAPK3, ACTN1, ACTN4, CNN1, KRT78, MYO1B, KRT6A, KRT15, KRT85, SIPA1L1, KRT13, GSN, KRT4, TPM2, MAPK1, KRT6C, RAC2, EHD4, FSCN1, MYH7, ANG, ALDOA, VIM, KRT17, CNN3, MYLK, KRT31, CTTN, TPM3, RALB, KRT6B, RAB10, CALR, KRT79, KRT10, CDC42, TPM1, RHOG, CAP1, ARPC1B, RAN, KRT2, HSP90B1, INF2, FLNC, RALA
Column: CM-82-98-s002.xlsx-Phaco_cassette_ARC-PVC-actin_cytoskeleton_organization

Genes (44): PSMB3, AHNAK, DSTN, CFL1, CROCC, MSN, ACTR3, ALDOA, CDH1, SLC16A3, MYH11, MYLK4, JUP, FLNA, CAPZB, ACTR2, GSN, ARPC1B, NEBL, ARPC2, FLNB, CALD1, SORBS2, SEPTIN7, FSCN1, NOTCH3, VCL, TLN1, NCOA5, CNN3, MYH6, FLNC, H1-0, MYH14, CAPZA1, CTNNB1, CTNNA1, RAB5C, MYH10, PLEC, MYH7, MYH9, BFSP1, CAPZA2
Column: CM-82-98-s002.xlsx-Phaco_cassette_ARC-PVC-actin_cytoskeleton

Genes (22): TPM1, TPM2, MYH10, ACTN1, FSCN1, FLNA, TPM3, MYH11, MYH6, FLNC, FLNB, SEPTIN7, NEBL, MYH14, MYH9, PGM5, ACTN4, CRYAB, CNN3, MYLK, MYL9, MYH7
Column: CM-82-98-s002.xlsx-Phaco_cassette_ARC-PVC-actin_filament_bundle

Genes (97): KRT5, CALR, TPM1, MSN, VIM, CAPZB, SORBS2, FLNB, AQP1, ACTR3, GSN, CTTN, MYLK4, SAG, RALA, CTNNA1, KRT6B, MYH6, DPYSL2, TPM2, RHOG, KRT13, INF2, ACTN1, KRT19, FSCN1, ARF6, RAB10, KRT33B, MAPK3, KRAS, KRT9, FAT1, EHD1, FLT1, S100A9, KRT77, RAB1A, KRT17, ARPC1B, EPB41L2, OBSL1, EHD4, KRT31, MYH9, FLNC, ACTN4, ALDOA, KRT6C, MYH10, NEBL, EPB41L3, DES, DSTN, MAPK1, SIPA1L1, HSP90B1, KRT80, ITGB1, MYH11, KRT78, KRT79, CNN3, KRT16, KRT2, CAP1, KRT14, PDGFB, CNN1, KRT1, PFN1, CFL1, KRT4, SORBS3, TPM3, CDC42, FLNA, KRT18, MYO1B, ARPC2, KRT85, MYH7, MYO5B, TLN1, ANG, MYL6, MYL3, KRT72, RAC2, KRT6A, MYLK, ACTR2, MYH14, RAN, KRT15, RALB, KRT10
Column: CM-82-98-s002.xlsx-Phaco_cassette_ARC-PVC-actin_filament-based_process

Genes (22): MYH14, TPM2, MYL9, MYH10, FLNA, ACTN4, TPM3, MYH6, TPM1, MYH9, SEPTIN7, FLNC, NEBL, MYLK, CNN3, ACTN1, FSCN1, PGM5, MYH11, MYO5B, FLNB, MYH7
Column: CM-82-98-s002.xlsx-Phaco_cassette_ARC-PVC-actomyosin

Genes (39): ITGA3, GSN, CFL1, F2, ARPC2, FLT1, FGF22, RHOG, EGFR, PPP1CB, ITGB4, PDGFD, PFN1, MAPK3, RAC2, FN1, MAPK1, ITGA6, ARPC1B, ACTN4, CDC42, IQGAP1, MYLK, KRAS, GNA13, ITGB1, DSTN, MYL9, ITGAV, ACTN1, FGF2, PDGFB, GNA11, ITGB6, PDGFC, MSN, VCL, MYLK4, CYFIP1
Column: CM-82-98-s002.xlsx-Phaco_cassette_ARC-PVC-Regulation_of_actin_cytoskeleton

Genes (41): FLNB, CYFIP1, MYH10, MYH9, TPM3, MYH6, FSCN1, TLN1, DAG1, FLNA, PFN1, ACTN4, SPTBN1, MYH7, MYH11, MYO1B, SPTAN1, PIP, ALDOA, VCL, NEBL, EPS8L2, GSN, TPM1, UTRN, MYL3, MACF1, ANG, CORO1C, COTL1, CAPZB, EGFR, MYH14, MSN, FLNC, TPM2, PLEC, ACTN1, ITGB1, EMD, CALD1
Column: CM-82-98-s002.xlsx-Anterior_capsule_ARC-DC-actin_binding; CM-82-98-s002.xlsx-Anterior_capsule_ARC-PVC-actin_binding

Genes (5): ACTN4, FLNA, ACTN1, FLNB, FLNC
Column: CM-82-98-s002.xlsx-Anterior_capsule_ARC-DC-actin_crosslink_formation

Genes (19): RALA, MYH10, FLNB, MAPK3, FLNC, SIPA1L1, S100A9, RALB, MYH6, MYH9, MAPK1, FLT1, MYH11, FLNA, CTTN, MSN, SIPA1L3, MYH14, MYH7
Column: CM-82-98-s002.xlsx-Anterior_capsule_ARC-DC-actin_cytoskeleton_reorganization

Genes (21): FSCN1, FLNB, MYH9, PGM5, MYH6, MYLK, TPM3, MYH10, CRYAB, NEBL, MYH14, FLNC, FLNA, MYL9, SEPTIN7, TPM2, TPM1, ACTN4, MYH11, MYH7, ACTN1
Column: CM-82-98-s002.xlsx-Anterior_capsule_ARC-DC-actin_filament_bundle

Genes (7): MSN, CAPZA2, GSN, CAPZB, SPTAN1, CAPG, SPTBN1
Column: CM-82-98-s002.xlsx-Anterior_capsule_ARC-DC-actin_filament_capping

Genes (30): FLNA, DSTN, FLNB, FAT1, ACTR2, ARPC2, ACTR3, SORBS3, RAC2, RHOG, FLNC, NEBL, ALDOA, CORO1C, HSP90B1, FSCN1, SAG, MSN, CDC42, MYO1B, GSN, ACTN4, MYLK, ARPC1B, SORBS2, ANG, ACTN1, CTTN, CTNNA1, CFL1
Column: CM-82-98-s002.xlsx-Anterior_capsule_ARC-DC-actin_filament_organization

Genes (28): ACTN4, MYL3, MYH14, MYH7, KRT6C, MYH6, KRT6B, ACTN1, MYH9, TPM2, KRT78, TPM3, MYH11, VIM, SUN1, KRT79, KRT6A, KRT5, MYL6, MYO1B, SUN2, KRT8, KRT7, TPM1, KRT85, MYO5B, MYH10, MYO5C
Column: CM-82-98-s002.xlsx-Anterior_capsule_ARC-DC-actin_filament-based_movement

Genes (108): EPB41L2, EHD2, RAB1A, MAPK1, EPB41L3, RAC2, RAN, KRT10, KRT36, MYH10, KRT15, CAPZB, FAT1, TPM2, SAG, SORBS2, RAB13, CNN3, KRT6C, KRT79, HSP90B1, PDGFB, KRT35, NEBL, PFN1, CAP1, ACTR2, KRT6A, KRT1, CFL1, KRAS, AQP1, SORBS3, KRT80, KRT33B, FLNC, ACTN1, KRT16, EPB41L4B, KRT77, CTTN, MYLK, MYH14, KRT85, FLT1, KRT5, KRT9, RHOG, ARF6, MYH6, DSTN, SIPA1L1, MYL3, KRT78, FSCN1, MYH7, CORO1C, EPB41L1, KRT14, GSN, MYO1B, INF2, CTNNA1, ANG, EHD1, ACTN4, SIPA1L3, S100A9, MYH11, RALB, MYL6, RAB1B, OBSL1, TPM3, SUN1, CNN1, KRT6B, KRT17, ARPC1B, INPP5K, ALDOA, ACTR3, MSN, ARPC2, FLNB, KRT4, CDC42, SUN2, FLNA, ITGB1, VIM, MAPK3, MYO5B, KRT19, TLN1, KRT72, RALA, MYH9, KRT2, EHD4, KRT31, RAB10, KRT8, TPM1, CALR, KRT13, KRT7, MYO5C
Column: CM-82-98-s002.xlsx-Anterior_capsule_ARC-DC-actin_filament-based_process

Genes (15): ACTN1, CDC42, CAPZB, FLNA, ACTN4, MSN, ACTR3, MYO1B, VPS18, FLNB, RHOG, FLNC, IQGAP1, RAC2, CORO1C
Column: CM-82-98-s002.xlsx-Anterior_capsule_ARC-DC-actin_filament

Genes (47): KRT1, KRT72, KRT8, KRT85, TPM1, KRT10, CNN3, KRT31, KRT13, MYH10, KRT7, KRT35, MYH9, KRT2, MYH7, KRT80, MAPK3, KRT9, KRT78, FLT1, KRT77, KRT17, EPB41L4B, KRT19, KRT15, ITGB1, MYH11, KRT6C, CNN1, KRT79, KRT16, TPM2, KRT14, DSTN, KRT36, KRT5, MYH6, VIM, CFL1, TPM3, OBSL1, MYH14, MAPK1, KRT4, KRT6A, KRT33B, KRT6B
Column: CM-82-98-s002.xlsx-Anterior_capsule_ARC-DC-actomyosin_structure_organization

Genes (16): EHD4, EPB41L1, RAB13, RHOG, TLN1, RAC2, EHD1, RAB10, ARF6, EPB41L2, EHD2, CDC42, CALR, RAB1A, RAB1B, EPB41L3
Column: CM-82-98-s002.xlsx-Anterior_capsule_ARC-DC-cortical_actin_cytoskeleton_organization; CM-82-98-s002.xlsx-Anterior_capsule_ARC-PVC-cortical_actin_cytoskeleton_organization

Paper: PMC11904859 (part 2 of 2)
